Paper: PMC9580892
Gene lists read by software from the paper's tables and supplementary files (Rummagene). Names were converted to human gene symbols, whatever the organism studied; row order is not kept.

Column: MOL2-16-3735-s003.docx-0-Gene_Symbol
Caption: expressed after cotreatment ABT‐199 and Apatinib compared with that in the single‐treated samples (Table **S1**)  Table S1. Compared with the single‐treated samples, co‐treatment ABT‐199 and Apatinib changed 189 genes  Click here for additional data file
Genes (181): CTBP1, BCL2A1, HBB, KDM5B, ATP8A2, ANKRD30B, PAM, INMT, CYP4F11, NFATC2, ALLC, TMEM255A, L3MBTL4, GAB1, COL24A1, HOXB7, AASS, ZBED2, PYGO1, H1-0, RNF186, VIM, NOL4, RGS1, NTNG1, TRPV3, NLRP11, NYAP2, KCNJ3, DGKG, COL4A2, CTSH, OSGIN1, SPATS2L, MAP1A, PDZRN3, MYH11, ITM2A, SLC30A1, MBOAT1, MGLL, SV2A, CD3D, DAPK1, C9, FBP2, ZBTB16, UNC13C, TLDC2, NRXN3, DGCR6, CALD1, ASMT, BHLHE40, HBA2, IQSEC1, NLRC3, IQCN, SEMA3E, PRUNE2, ODAD1, GPR146, BTG4, ASXL3, ZC3HAV1L, ZNF454, FMO1, CYB561, SYNPO2L, SCML4, VLDLR, FRG2, PDE3B, SLC14A2, CCL5, GBP4, KIAA0825, GASK1B, TNFSF10, HSPG2, LY9, C8orf44-SGK3, PLBD1, LRP1, TXNRD1, MMRN2, CD48, TNS4, FIBIN, DNAJB13, H1-4, PCDH11Y, EXPH5, CRISPLD2, SEMA4A, SVOP, ACSL6, RAB34, RANBP3L, HMOX1, JMJD7-PLA2G4B, KLRC1, SAMD9L, EPHA6, THEMIS2, SH3BP5, ARHGEF25, DTHD1, TMEM45A, RPL36A-HNRNPH2, MAGEA3, APOBEC3C, TNFRSF10D, TLE1, RPL17-C18orf32, SGK3, MAGEA2, TP53INP1, FAM9C, HBA1, LRRTM4, IL17RD, GPR63, ATP9A, LOC112268437, MT2A, ADAM19, MAPT, SIGLEC10, HGF, PSD3, KSR2, CHRNA6, AIM2, MAGEA6, EDN1, SAMSN1, TCP11L2, CD84, TCEAL9, SDK1, SPP1, POGLUT3, NQO1, TMPRSS15, SLC26A5, RIN2, ETV4, SGSH, SMPD3, DPPA4, RAB3B, BBOX1, PCLO, IGFBP4, HSD17B13, PRELP, NCAM2, F13A1, ANKRD37, LYZ, AOX1, AFF2, DOCK8, RAG1, FBLN5, RASL10A, SLC1A5, FRG2C, CEND1, CDHR3, STXBP6, DRP2, CCR7, PLPP1, GABRR2, MYL9, OSBPL6, ADM, FMOD, VSIG10
